Paper: PMC13391089
Source: Rummagene, which extracts columns of genes from supplementary tables. Genes are given as human symbols even where the study used another organism, and not in the table's order.

Column: Supplementary_material-Suppl.2-s2.docx-0-Name
Genes (7): ACAN, COL1A2, COL2A1, EEF1A1, HPRT1, MMP13, SOX9
